Gene lists read by software from the paper's tables and supplementary files (Rummagene). Names were converted to human gene symbols, whatever the organism studied; row order is not kept.

Genes (328): HSPB6 PLPP1 MGMT PRDX5 RPGRIP1 EML2 SLC7A1 MRC2 CYB5A EPHX1 FLG P3H2 C1orf198 ITGB4 HSPA2 CRAT NT5C2 AHCYL1 SLC25A4 C19orf33 LGALS3 ANXA5 SERINC1 BACH1 PPP3CA FKBP10 ALCAM LPCAT3 SLC30A9 ANKH MSI2 STAMBP PPP1R14A GLUD1 SDC2 SLC4A4 ADD1 ACOT1 PHKA1 CTPS1 GALNT2 COL3A1 IGF1R NT5E CPS1 CUL4A PKP2 SLC67A1 TAGLN CHST2 KDSR GPC1 EHD1 PAG1 ALDH3A2 EPS8 PLEC STK39 SEPTIN9 ATP6V0D1 KCNMA1 CCDC80 PC LIMA1 SYNGR1 FGL2 CRELD1 CD81 SELENBP1 ADD3 PPL MLPH GLDC AMPH ARHGAP12 GJA1 NEK7 SH3BGRL ARHGEF16 OLAH ACOT8 CEBPB BASP1 PAM PHACTR2 ECI1 UGDH ALDH3A1 BIN1 AHCYL2 SMOC1 PITPNM1 ITM2C TMT1A SNX33 PRAF2 COL7A1 SLC12A6 FGD4 TRIO MYL9 PITPNC1 TMEM179B TOM1L2 RNASEL SLC16A10 H2AJ PDCD4 UACA VCAM1 COX7A2 SLC3A2 TPPP3 PRG4 CLTB FTL EHD2 CAMK2D NECTIN3 CUTA PAWR IGFBP3 NPTN TIMP1 UPK1B LUM GDI1 VKORC1 S100A10 TSC22D1 KIAA1755 KRT14 SYNM ATP6V0C DSP SCARF2 SLC16A2 COL1A1 CDH11 NENF PLVAP ISLR NR2F1 PCDHGC3 COL6A3 CAPG IGFBP6 SLC4A7 NFIX SLC2A13 CYB5R1 CAPN2 CYTH3 STMP1 EGFR LMO7 MT-ATP8 KRT19 TGFBI ENO2 GSN GLUL C4A ITPRIP ERGIC1 SLC25A22 S100A6 ASS1 VPS37C LIMD1 GLRX DCBLD2 COTL1 PALM CRABP2 ANXA11 ATP2B4 IRS1 OLFML2A PTPN13 PALLD ASAH1 GYPC NOTCH3 SYNE1 PEBP1 ISOC2 EPB41L1 AEBP1 A2M RIPK2 SLC25A1 ECH1 MRPL18 CMPK1 KRT18 CPZ COL11A1 ENDOD1 COL22A1 DIRAS2 APPL2 NT5DC3 LNPK CEP97 MAOA WNT16 BGN CTSK OR1M1 MRGPRF SLC35D1 HIBADH PTGIS CSPG4 TXN MAN2B2 COXFA4L2 ITGA1 LRP1 CD44 MBD1 SH3BP1 TNXB EPS8L2 RAB31 ITGA3 DOCK5 LRRC8D VAMP2 AKR7A2 COX6C GDAP1 LRPAP1 ARL6IP5 GPD2 ADIRF JAG1 BCL2L13 ASPH ASB18 IGFBP1 ENAH CHMP1B NGEF LMOD1 ATAD1 SLC26A6 ARMCX2 AHNAK2 AKR1C2 DOK1 NDUFC2 FAM114A1 AHR LOXL3 RHBDF1 ATP5ME COL5A2 RAB23 FAS LHFPL2 FHL1 MXRA8 FAM169A VCL SPRYD4 ACSS3 ENPP2 MDFIC NID2 CD55 RAB27B VPS37A DSG2 COL1A2 SEMA3A C7orf25 TBC1D8 BICC1 ANK1 OGDH NDUFA2 RRBP1 CYB5R3 AK3 SH3BP5L NHERF2 SUCLA2 NHERF1 SLC7A5 SNED1 IL18 CCDC9B HSPB8 MT-CO2 TPBG KANK2 ARFGAP3 NDUFB7 AHNAK ARHGEF40 SERPINE2 ABCC1 MACROH2A2 BAG2 PDLIM2 CEND1 NDUFB9 JARID2 ITGBL1 KRT7 CKB LPAR1 HAGH PYGB TSPAN4 UQCRB GPM6B FTH1 PPIL3 CRIP1 C9orf152 S100A4 SLC12A4 THSD4 CD82 PLIN3
Column: FEB4-14-138-s002.xlsx-Sheet1-Unnamed_5
Caption: expressed proteins that may be involved in extracellular vesicle formation (Fig. 2B and Table **S1**)  Table S1. 328 highly expressed proteins in GhEC (GhEC vs. NhEC)  Click here for additional data file

Paper: PMC10761932
